Paper: PMC3161387
Gene lists read by software from the paper's tables and supplementary files (Rummagene). Names were converted to human gene symbols, whatever the organism studied; row order is not kept.

Column: 1755-8794-3-24-S3.XLS-GeneListBuccal-Additional_file_3_Gene_lists_used_for_the_GSEA_analysis
Caption: of differentially expressed genes between smokers and nonsmokers. With the SmvNS data, SAM returned **3**  Additional file 3Gene lists used for the GSEA analysis  Click here for file
Genes (72): TARS1 SLC3A2 AACS ENTPD4 PTS APLP2 TXNRD1 CTSC TALDO1 UBE2J1 BECN1 FOLH1 AKR1B1 HIGD1A GSN CAP1 CABYR VPS13D ERG28 SLC7A11 BCL2L13 SORL1 NQO1 ALDH3A1 DIAPH2 CDC14B GALNT1 CYP4F11 SMPDL3A PDIA4 SPINT2 CYP4F3 CBLB ME1 GFPT1 RGCC TIAM1 SLC35A3 EDEM1 GHITM PSMB5 MUC5AC RAB11A TMED2 JTB S100P RND3 TTC9 TCEAL9 LYPLA1 COPB2 PSMD14 TXNL1 CCPG1 GNE GPX2 XPOT LAMP2 AKR1B10 RPN2 SSR4 GTF3C1 SEC31A SPDEF HTATIP2 PTP4A1 MSRB1 CEACAM5 COX5A MTMR6 TKT TACSTD2

Column: 1755-8794-3-24-S3.XLS-GeneListBuccal-Unnamed_1
Caption: of differentially expressed genes between smokers and nonsmokers. With the SmvNS data, SAM returned **3**  Additional file 3Gene lists used for the GSEA analysis  Click here for file
Genes (110): AP2B1 LRRC8D GSN TACSTD2 FTH1 TTC9 CYP4F3 TOM1L1 COX5A ME1 RGCC PIGP TKT CAP1 SEC31A CLDN10 CYP1A1 GCNT3 GALNT3 RND3 RAB11A GALNT1 SLC35A1 PIR AACS TSPAN13 AZGP1 CCNG2 KLF4 DPYSL3 TMEM59 TIMP1 ARPC3 MSMB UBE2J1 PRDX4 CEACAM5 SLC17A5 GMDS TMED2 SMPDL3A ERG28 FOLH1 H2BC12 LYPLA1 CEACAM6 TAGLN2 TCN1 NQO1 GNE TWF1 ALDH3A1 HGD GALNT12 HMGN4 GALNT7 FKBP11 ARL1 GUK1 PTP4A1 CPNE3 CTSC TIPARP TSPAN8 P4HB APLP2 GFPT1 PDIA4 HTATIP2 PGD SLC35A3 DHRS3 LAMP2 IMPA2 TMED10 ANXA3 CSTA FKBP1A RAB2A SPDEF NKX3-1 JTB PLA2G10 TLE1 CYP1B1 SLC7A11 S100A10 CCPG1 AKR1B1 GCLM PDIA3 EDEM1 CREB3L1 CYP4F11 SCGB2A1 BECN1 SORL1 ADH7 ABHD2 TCEAL9 MSRB1 TXNDC5 NUDT4 UPK1B IDS SCP2 RPN2 CANX PRUNE2 KATNB1

Column: 1755-8794-3-24-S3.XLS-GeneListBuccal-Unnamed_2
Caption: of differentially expressed genes between smokers and nonsmokers. With the SmvNS data, SAM returned **3**  Additional file 3Gene lists used for the GSEA analysis  Click here for file
Genes (47): FLRT3 PCDH7 FMO2 TCF7L1 SSH3 TRIOBP NFIB SUGP2 CYFIP2 COL9A2 SEC14L3 BCL11A TLE2 EPOR CX3CL1 SCGB1A1 GAS6 ECI2 SLIT2 TNS1 PDE8B SPEN CELF1 PLPP3 PEX14 STEAP3 JAG2 SERPINI2 SYNGR1 TLR5 GGA1 ANXA6 SIX2 SGSM2 FGFR3 BCAM AMACR C3 FAM107A SLIT1 KRT15 ITM2A AK1 HNMT TNS3 HLF NCOR2

Column: 1755-8794-3-24-S3.XLS-GeneListBuccal-Unnamed_3
Caption: of differentially expressed genes between smokers and nonsmokers. With the SmvNS data, SAM returned **3**  Additional file 3Gene lists used for the GSEA analysis  Click here for file
Genes (22): SKP1 CGGBP1 SWAP70 ERP44 KIDINS220 IRAG2 SGIP1 PCCB PHF10 ANKRD44 RNF34 PAK2 GOLGA4 QKI RBBP6 LCMT2 SPTBN1 GALNT7 TRAK2 SRGAP2 BNC2 NAGA

Column: 1755-8794-3-24-S3.XLS-GeneListBuccal-Unnamed_4
Caption: of differentially expressed genes between smokers and nonsmokers. With the SmvNS data, SAM returned **3**  Additional file 3Gene lists used for the GSEA analysis  Click here for file
Genes (97): PPL SPNS2 ANXA2 PADI1 CAPN2 EIF4G2 TMOD3 FLG TMPRSS11B RNF34 RANBP9 S100A10 UPP1 GRHL1 MPZL3 ECM1 ANXA1 SLPI MAFF ANXA11 MUC1 CRNN DUSP5 LGALS3 PPP1R3C EMP1 EPS8L1 KRT13 RIOK3 SAT1 ADM STK24 TACSTD2 ITGB1 CPNE3 ANKRD37 WDR26 S100A11 ARK2N SPRR1B ALDH1A3 GLUL HOPX MT1F RAB7A TAX1BP3 MUC20 PPARD MT1H GADD45B KRT19 UBAP1 ADGRF1 ATP6V1D MT1G CSTB PER1 TUFT1 TPT1 PERP FDCSP RAB5IF NDFIP2 FTH1 KLK10 RFFL CRISP3 NAMPT LCN2 CTSB GSKIP MYO6 ALG10 CD59 LCE3D PRSS27 HILPDA SLC12A6 SPINK7 SPINK5 CSTA PLXNC1 A2ML1 PPP1CB SGIP1 SCEL S100P ERO1A MT2A ACTG1 SRSF5 KRT4 ZNF185 MAL MT1X SKP1 MALL
